Paper: PMC7131892 (part 196 of 222)
Gene lists read by software from the paper's tables and supplementary files (Rummagene). Names were converted to human gene symbols, whatever the organism studied; row order is not kept.

Column: NIHMS1554664-supplement-Sup_DataSet_6.xlsx-Go_Neuron_MDD-Unnamed_38
Genes (114): AACS, ANXA3, APC2, B3GALNT1, BABAM2, BACH1, BAG3, BAG5, BARHL2, BIN3, CALB1, CATSPERG, CDA, CHAT, CNGB1, CNTRL, COL1A1, COL5A1, CTC1, DARS1, DCTN2, DDB2, DNAH7, DNMT1, DOC2A, DRD2, EIF4A3, ESYT2, FBXL20, FOLH1, FRMPD1, GLB1L3, GNPNAT1, GRIK3, GRIN2D, GYS2, HMGCS2, HNRNPU, HTR2A, ICAM1, IL23R, IL2RA, INPP5K, JAK2, KAT6A, KCNB1, KCNE3, KCNS2, KNL1, LIPA, LONP2, MAGI2, MAP2K6, MAP3K12, MGAT2, MUS81, NFKBIA, NOP53, NR1I2, NUP153, NUP62, NUP98, P2RX5, PAQR7, PARK7, PCBP2, PCDH17, PCDHB3, PCSK5, PCYOX1, PIH1D1, PIK3C3, PLN, PPARA, PPARGC1A, PPP1R9B, PRKACA, PROX1, PRPF19, PRSS8, PSMA6, PURA, RANBP2, RARG, RNF8, ROCK1, SBF2, SDHAF2, SIRT1, SIRT4, SLC26A3, SLC52A3, SMYD1, SOX4, SRC, SRF, STAT6, TADA2B, TAF2, TAS2R46, TLR1, TMED2, TNN, TP53, TP53INP2, TRIP11, TSC1, TTL, UBXN1, VDAC3, WASF1, WNK1, XYLT1, ZBTB20

Column: NIHMS1554664-supplement-Sup_DataSet_6.xlsx-Go_Neuron_MDD-Unnamed_39
Genes (114): ABCC11, ACSBG1, ANK3, AP3B2, AP3M2, APC, ATR, B3GALT1, BAG5, BANK1, BMP2K, BRDT, C1QTNF3, CACNA1D, CACNG7, CAMK2A, CDK4, CHD5, CIART, CRTC2, CSNK1D, CXCR5, DARS1, DCUN1D3, DDIT3, DHX9, DPYSL3, DYNC2I2, EIF2AK3, ENGASE, ESRRA, ETFDH, FARSB, FNIP1, GFRA3, GNAO1, GNB1, GPLD1, GRIK2, HBEGF, HCK, HCN2, HDAC7, HIF1A, HSF1, HTT, INCENP, ITGA6, JAK2, KCNJ2, KEAP1, KIF3B, KIF5A, LARP1, LYPLAL1, MAGOHB, MAPK10, MBTPS1, MCRS1, MLST8, MRTFA, MYLK3, NBN, NCBP2, NFKB1, NR1D1, NR4A3, NR6A1, NRIP2, NUDT14, NUP85, NUP98, PARP1, PCDHB5, PCMT1, PHKG2, PINK1, PKD2L2, PML, POLI, POU1F1, PPP2R1A, PRKCD, PSMD3, PTGES3, PTGS1, PTPRS, RAB6A, RAD51D, RANGAP1, RBM14, REST, SCN4B, SEPHS1, SIAE, SLC12A3, SPART, SPG11, TAS2R39, TBC1D10A, TCTN3, TNFSF4, TNRC6A, TRMT1, TRPV4, TSHZ3, TXNDC9, UBA7, VASH1, YEATS2, ZFYVE21, ZFYVE26, ZNF304, ZNF516

Column: NIHMS1554664-supplement-Sup_DataSet_6.xlsx-Go_Neuron_MDD-Unnamed_40
Genes (111): AGT, ANK3, ANKLE2, ANP32E, APP, ARG1, ASH1L, ATP1A3, ATP2B1, ATP6V1A, ATRIP, BAG4, CACNA1I, CALB1, CAMK2D, CBLL1, CDH13, CDK6, CDKN1B, CENPS, CEP89, CHKA, CHRNA3, CLASP2, CPSF6, CRY2, CYCS, CYLD, CYP7B1, DCDC2, DDX60, DNAJC7, DNAL1, EGR2, ELL2, ELMO2, EPN2, ERO1B, ESR1, F2, F2R, FARSB, GABPB1, GCDH, GGT1, GNAI2, GNAS, GRIK5, GUSB, HCN1, HIPK3, HMMR, HNF4A, HTR2A, HTR3A, HTT, IFT38, IRGM, KCNE1, KCNE2, LBR, LIN28A, MAP3K7, MAP4K4, MAPK1, MYCN, NCOA1, NEK2, NFKBIA, NR2F1, NRBP1, NUGGC, NUP107, OPRK1, P2RX3, P2RX7, P4HTM, PCDHB7, PCID2, PDC, PDPK1, PSEN1, PTPRO, PURA, RAB11A, RNF125, RNF20, SLC12A4, SLC12A5, SLC45A3, SMARCA4, SMARCC2, SNCA, SRF, ST6GALNAC3, STAT6, SYNDIG1, TAL1, TAS2R43, TEKT2, TLR3, TNN, TRAIP, UBE2J2, UGT8, USP36, WDR1, WDR5, WHRN, YBX1, ZBTB16

Column: NIHMS1554664-supplement-Sup_DataSet_6.xlsx-Go_Neuron_MDD-Unnamed_41
Genes (109): ABHD12, ABLIM1, ABRAXAS2, AGO1, AKAP5, AKT1, AP3B2, APC2, ARL2BP, ATP13A1, B9D2, BCHE, BLM, BOD1, CABP1, CAMKK2, CAND1, CD34, CD40, CEP41, CHRNA5, CNTRL, CRK, CRTC1, CTNNA3, DNAJC3, DNM1L, DUSP10, EFHC1, ELMOD3, ENY2, ERCC4, ERLIN2, EZH2, F7, FBP1, FBXW11, FOXO3, FOXP1, GBA1, GIPC1, GJA1, GNL3, HCN1, HNRNPL, HSP90AA1, HTT, IGF2BP1, ISG15, ITGB2, ITGB8, KCNH4, KCNN2, KIF18A, KLC1, LGALS9, LRIF1, MANEA, MECOM, MTA2, MYH9, MYL7, NDEL1, NDFIP2, NFATC3, NLRP10, NOA1, NOX4, NR2F2, NRXN2, NUP214, OPRM1, OXCT1, PCDHB15, PHACTR4, PIK3IP1, PPARG, PPM1B, PRDM2, PRKACA, PRKDC, PTH1R, RAD51D, RARG, RASA1, RB1, RIOK3, RNASEL, RNF41, RPTOR, SESN2, SLC12A2, SLC12A5, SMARCD1, SOX5, SPARC, SPG11, SREBF1, SRSF9, ST3GAL4, TAS2R20, TRIM36, TRPM5, UBE2J1, UQCRH, USP15, VAX1, WARS2, ZNF704

Column: NIHMS1554664-supplement-Sup_DataSet_6.xlsx-Go_Neuron_MDD-Unnamed_42
Genes (108): AADAC, ABCC10, ACOD1, AHR, ANO1, ANXA11, APP, ATR, ATXN7L3, BNIP3, BRD7, CA2, CBY1, CCDC88A, CCL19, CDC45, CDH6, CDK4, CDKN1B, CEP250, CHRNA4, CHRNB1, CLDN12, CPEB3, CTSG, DARS2, DCXR, DDX54, DNAH11, DOCK9, DRD2, EIF2B4, ENPP7, EPHA4, ERCC6L2, ESRRA, FBXO9, FCN1, FERMT2, FES, FLRT1, FTSJ3, GABRB2, GBA1, GFAP, GLS, GPER1, GPLD1, H3-3B, HDAC4, IDI2, IGFBP3, IRS2, JAG1, KCNB1, LONP1, LRP2, MAP2K4, MAP9, MAPK3, MCOLN1, MITD1, MMP24, MSTN, MYO1A, NDE1, OSTC, PALM, PARP9, PBX3, PCBP2, PDGFB, PDGFD, PDHX, PPME1, PRIM1, PSEN1, PSMA2, PTGS2, RAD51C, RERE, REST, RLF, RXRA, SAP18, SCN5A, SIRT4, SLC6A15, SPG11, SPP1, SRSF3, STAU1, STX4, TACR2, TANK, TAS2R30, TLR5, TMEM108, TRPV4, TSC1, TSFM, USP13, VAC14, VAMP2, VPS11, WDPCP, XPO7, ZNF385A

Column: NIHMS1554664-supplement-Sup_DataSet_6.xlsx-Go_Neuron_MDD-Unnamed_43
Genes (110): A3GALT2, ABCC4, ACTN4, ADAMTS7, ADGRL3, AHSG, ANP32E, ARHGAP28, ASIC4, ATP6V0A4, AURKA, B3GAT3, BBS2, BLM, BRAF, CA2, CACNA1S, CALB1, CASP8, CBY1, CCS, CDK5RAP3, CDYL2, CILK1, COX8A, CRB2, CTR9, DNAH11, DNAH8, DROSHA, DSE, DYRK1A, ELANE, ELAVL4, ELFN1, FANCF, FBXL4, FRY, FUCA1, FZD5, GABRP, GCG, GNAS, GRIK1, GSK3B, GTF2F1, HERC5, HIP1R, HOXA1, HSF1, IFT27, IFT54, IGF2, IPO8, KCNB1, KCNN4, KCNV2, LGMN, MEF2A, MYDGF, NDUFAF2, NLGN1, NOS1, NR0B2, NR4A1, NSD2, NUP155, NUP210, OSR1, OST4, P2RX1, PCDH12, PER1, PKD2, PLA2G4A, PPARA, PPP1R16B, PSMB7, PTGFR, PYCARD, RAB11A, RAB3IP, RBBP5, RBM24, RELA, SEPTIN7, SFRP1, SHB, SHMT1, SIRT1, SMARCC1, SNAP91, SNX10, SON, SRI, STAR, STRN3, STUB1, SYT4, TACR1, TAS2R31, TGFBR1, TM7SF2, TNKS, TNR, TOP1, TRAPPC2B, TRMT1L, TTLL2, TUBE1

Column: NIHMS1554664-supplement-Sup_DataSet_6.xlsx-Go_Neuron_MDD-Unnamed_44
Genes (103): AARS1, ACSL3, ALDH1A3, ALOX15B, APBA1, BAP1, BAX, BNIP3, BPTF, CAMK2D, CDK13, CDK5, CEP128, CHRNA9, CHUK, CIT, CMKLR1, CNOT1, CTSA, DDOST, DDX25, DNAJA3, DNMT3B, EHD4, ELK4, EML2, EPHB2, ERRFI1, ESRRG, FOXP1, GFAP, GGPS1, GHRHR, GLI2, GM2A, GMIP, GNAO1, GPLD1, GPM6A, HTR2A, IFT52, IL33, IRS1, ITGB1BP1, KCNC2, KCNK2, KHDRBS2, KIF5B, KIFAP3, KMT2A, LARP4B, LDHA, LUM, LYG2, MACROH2A2, MAP3K5, MAPT, MTA2, MTMR12, MYCN, NCBP2, NDUFV2, NLGN2, NT5C3A, OLFM2, PCDH17, PCID2, PIK3R1, PKD2L1, POLR1A, PPP1R9B, PRDM13, PRIM1, PRMT6, PRP4K, PTGER2, PTPN23, RACGAP1, RAD51D, RAN, RAP1A, RIPK2, RPE65, SIGMAR1, SIRT6, SLC10A2, SLC34A1, SLC8B1, SOX11, STAT1, STMN2, STX1A, TARBP2, TFRC, TMEM38B, TTLL1, TUBA4A, UST, VANGL2, YWHAE, ZC3H12A, ZNF580, ZNRD2

Column: NIHMS1554664-supplement-Sup_DataSet_6.xlsx-Go_Neuron_MDD-Unnamed_45
Genes (104): AKAP9, ANO1, ARAP3, ARB2A, ARID3B, ARID5B, ASTN1, ATXN3, C12orf76, CHEK1, CLASP1, CLDN1, CLK4, CRK, CSPG5, CTSZ, CUL9, CYC1, DNM1, DPYSL4, DYNLRB1, EIF5A, ELAVL1, ELL3, EPHB2, FAAP100, FGFR1, FLT1, FOXO3, GABRA4, GCK, GLMP, GNAS, GRIN2D, HNF1A, HSPA8, HTR1B, HYAL3, ICAM1, IGFBP2, IKBKB, IRS1, KCNK16, KCNK7, KDM2B, KLF2, KPNB1, LDHA, LEP, LSS, MACROH2A1, MAP9, MED1, MICALL2, MOCS3, MTOR, MYB, NEFH, NEFM, NQO1, OPRD1, P2RX3, PAK1, PARP10, PCDHB8, PHACTR4, PHOX2B, PINK1, PLA2G2D, POLR2E, PPP1R1C, PSAP, PSMC5, PTAFR, PUM1, RAP2A, RAPGEF3, RASGRP1, RPL28, RPP40, RPS7, RXRA, SIRT2, SIRT4, SLC25A25, SLC7A8, SPAG5, SPEF1, SRSF7, STAT1, TGFB1, TKFC, TLR9, TMEM38A, TOP1, TOPAZ1, TREX1, TRPA1, TRPM3, TTBK1, USP8, VASP, VPS18, ZNF536

Column: NIHMS1554664-supplement-Sup_DataSet_6.xlsx-Go_Neuron_MDD-Unnamed_46
Genes (100): ABCB11, ADAM7, ADAM8, AKT1S1, ANO3, ARID5B, ASPM, ATP1A3, AURKA, BIRC5, BIRC7, BST1, CACNG7, CAMSAP3, CCAR2, CCND1, CCNT1, CD247, CD34, CDH23, CDK5, CEACAM1, CEMIP2, CKAP5, CLDN3, DDX6, DNAJC2, DTD1, EDN1, EEF2, EEF2KMT, ENO1, ERCC6L2, ERRFI1, FAAH, FANCA, FDPS, FER, GNA11, GNAI1, GRIN1, HAUS8, HEMK1, HIRA, HMGA2, IFT27, ITGA1, ITGA6, KCNH6, KCNK6, KIF3B, KLC1, LDB1, LRP4, MAPK3, MAPKAPK3, NCBP2, NDUFA12, NEU4, NFE2L2, NLRX1, NOS1, NUCKS1, NUFIP2, NXT1, OPRM1, OTOG, P2RX5, P2RY1, PCDHB10, PHGDH, PID1, PKD2, PLK1, PODXL, PPP2R5E, PPP3CB, PRKDC, PSKH2, PTK2B, RAB11FIP5, RBM4, RELB, RNF7, RSPH4A, SMARCA4, SMG7, SPOCK1, SUZ12, SYT12, TNNI3K, TRAF6, TREX1, TUBB4A, UBA2, UNC13C, USP3, WDR35, ZC3H10, ZDHHC2

Column: NIHMS1554664-supplement-Sup_DataSet_6.xlsx-Go_Neuron_MDD-Unnamed_47
Genes (97): ALG10B, APOH, ASS1, ATP2A3, CACNB3, CACTIN, CAP2, CASC3, CEP164, CEP19, CHP1, CLN5, COMT, COX8C, CPT1A, DHX9, DYNC1I2, DYNC2I1, EAPP, EDEM2, FOXA1, FOXK2, FOXP2, FRYL, GATA4, GCG, GJB2, GPR68, GRID1, HCN2, HEXA, HSBP1, HSF1, IFT38, IGFBP5, IL23R, INSR, KCNN1, KCTD17, KIT, KLF1, LCTL, MAK, MNT, NCK1, NDRG1, NEK4, NRG1, P2RX3, P2RX4, PARD3, PARD6G, PARK7, PCDHB14, PDCD6IP, PHF19, PITX3, PLCG1, POLR2F, POU4F1, PPCS, PPL, PPME1, PPP4R1, PRDX6, PREPL, PRKAA2, PRKCZ, PTEN, PTH1R, RAB11FIP3, RAB11FIP4, RAPGEF3, RBM14, RCOR1, REST, RFC5, RGS17, SLC35D1, SLC37A2, SLC8A2, SLX4, SMARCA5, SNX5, SPIB, SRSF11, SRSF7, TFEC, TGFB1, TIGIT, TRMT5, TSC2, TUBG1, UFD1, XPO4, ZBTB7B, ZFP36L1

Column: NIHMS1554664-supplement-Sup_DataSet_6.xlsx-Go_Neuron_MDD-Unnamed_48
Genes (92): ACOT2, ACTB, ADIPOR1, AIM2, ANGPT2, ANXA3, ANXA4, ATP1A3, BIRC2, CAMK2G, CASQ2, CDH9, CEP72, CFL1, CIB1, CILK1, COX20, CPEB3, CPSF3, CPTP, CRB1, CTH, DDR2, DISC1, DNAJB6, DTD2, EEF1AKMT3, EIF2B2, ELOF1, FAN1, FIGN, FZD1, GPNMB, GPX1, GRIN2A, HYAL2, IHH, INO80C, KCNG2, KDM3A, KIF1A, KPNB1, LONP2, LRP11, MAN2A2, MBD3, MDN1, MTAP, MTCL1, MYO1A, MYOD1, NOP53, NPHP4, NRBP1, NRP1, NUP42, P2RX6, P2RX7, PAICS, PCDHB12, PCM1, PIK3R2, PLCB1, PMVK, PPARG, PPP1R3G, PPP3CA, PRKAA2, PRKCE, PROC, PSMA5, PSMD9, RAB1B, RAPGEF4, RIMS1, RP1, RPH3A, SCN1B, SECISBP2, SH3RF2, SLC24A1, SLC37A4, SLC4A11, SNX16, TET1, TIA1, TNRC6B, TRHDE, TRIP11, VASP, VPS4A, WAC

Column: NIHMS1554664-supplement-Sup_DataSet_6.xlsx-Go_Neuron_MDD-Unnamed_49
Genes (91): ACAA2, ACTA1, ACTN4, ADAM11, ADCYAP1, ASCC3, ASH1L, ATP6V0A4, CACNA1I, CAPRIN2, CDH26, CEP162, CHEK2, CLASP2, CMA1, CNOT12, CTCFL, CTNNB1, DCLRE1A, DCTN2, DKK1, DTX3L, EGR1, EN1, EP300, FGD3, GABRG2, GLE1, GOLGA3, GRIK5, HDAC4, IFNG, IL11, KCNJ5, KIF3A, KIFAP3, LCP1, LYPLA1, MAPK11, MAPT, MARK1, MFF, MINDY1, MLLT1, MTR, MYH1, MYO9B, MYSM1, NIBAN2, NINL, NME5, NUP54, NUP62, P2RX2, P2RX7, P2RY6, PIK3R2, PIM3, PLIN3, PPP2R2A, PPP2R2B, PPP3CA, PRKAA1, PSAP, PTK2B, PTPRS, QRSL1, RABL2B, RFX3, RHBDL1, RNPS1, RPA3, SDHD, SERPINC1, SIRT1, SKP1, SLC12A1, SLC27A1, SLC7A4, SLC9A9, SMAD9, SMARCAD1, SPART, SPTLC1, SREBF1, SRSF4, TGFBR2, TRIM46, TTYH3, TUBB4A, ZBTB7B

Column: NIHMS1554664-supplement-Sup_DataSet_6.xlsx-Go_Neuron_MDD-Unnamed_50
Genes (92): ADAMTS9, ADRM1, AGO1, AHI1, ARL8B, ATP6V0A4, B4GALT2, BAG1, CACNG7, CAV1, CDCA8, CDHR3, CEP70, CHEK1, CHRNA3, CPEB1, CTSH, CTTNBP2, DDX25, DNAH11, DPP8, DROSHA, EGR1, EIF2B5, EP300, FAM3D, FANCG, FASN, FBXL20, FBXL5, FXYD5, GGT5, GRB10, HAND2, HMGB1, JAK2, JUND, KCNK10, KCNK4, KCNQ2, KIF20A, KIF4B, KLF15, KLHDC8B, LRRC47, MAGI2, MAN1A2, MEF2A, MTCL1, MUL1, MYO1G, NKX6-1, NRXN1, NUP43, NUP58, PIK3CG, PLBD1, PPARD, PPP1R15B, PRDM2, PRDM7, PRDX6, PSEN1, PSEN2, PTK2B, PTPN2, QRSL1, RAB3IP, RAD50, RANBP1, SERPINF1, SMARCAD1, STX1A, TARBP2, TCAF2, TF, TMEM108, TNFRSF8, TNNI3K, TP63, TRPV1, TSC1, TSHZ3, TTYH2, UCN, UQCC3, USP12, USP8, VDR, ZC3H12A, ZC3H7B, ZMYND8

Column: NIHMS1554664-supplement-Sup_DataSet_6.xlsx-Go_Neuron_MDD-Unnamed_51
Genes (89): ABCC5, ABI1, AKR1A1, AKT3, ALMS1, APBB2, ASS1, BEST4, BRD1, CACNG5, CARD16, CASP9, CAT, CCDC62, CDH15, CHRNA4, CHRNG, CNBP, CPEB4, DBH, DCPS, DICER1, ELP3, ENY2, EPHA5, EPM2AIP1, ETFRF1, EZR, FXYD3, GALR2, GHRHR, GLP1R, HAND2, IL15, INO80C, IQCE, JAK2, KATNA1, KCNT1, KDM4B, KIF3B, MAP7, MTRFR, NCOR1, NCS1, NDC80, NIPBL, NPHP3, NSG1, NT5DC3, ODF2, OGA, OSM, PHF24, PLA2G12A, PPP1R9B, PRKCA, PRKCD, PRNP, PSEN1, PSRC1, RAC2, RANBP2, RAPSN, RBM25, RCAN1, RIGI, RIPK2, RLF, RPS6KB1, SCN1B, SMARCE1, SNCA, SNX8, SOCS2, SPAG6, SRI, TBC1D10A, TCF3, TGFB2, THRA, TLR9, TMOD3, TRPV1, UBA52, UNCX, UPB1, VPS33B, VPS72

Column: NIHMS1554664-supplement-Sup_DataSet_6.xlsx-Go_Neuron_MDD-Unnamed_52
Genes (87): ABL1, ABLIM3, ACTN2, AHCTF1, AK1, ARHGEF7, ASH2L, B4GALT6, BAG5, C1QBP, CACNG4, CALM3, CDC14B, CDCA8, CDH13, CDK5RAP2, CDK7, CENPS-CORT, CGAS, DCTN3, DDX6, DEPDC5, DGCR8, DNAH1, DNM1, DSC2, DTD1, ELOVL6, FYTTD1, GGT1, GHR, GJB6, GPLD1, GRIK5, GRIN3A, HIF1A, IRS2, KCNH4, KCNJ2, KDM5A, KHDRBS1, LARS1, LATS1, LGR4, LRRC47, LRRC55, LRRTM2, MCC, MEF2C, MIIP, NALCN, NDUFS3, NEK6, NEU4, NIPBL, NSUN4, NTRK1, PABPC1L, PBRM1, PCLO, PHKG2, PIP5K1B, PKD2L1, PLAT, PODXL, PPY, PRMT5, RAB38, RDX, ROCK2, SIRT1, SLC26A5, SLC39A13, SLC4A10, SNCA, SPRED1, STAR, TANC1, TMEM106B, TOP1, TRIB2, TSC1, UCHL1, USP33, WAC, WTIP, YWHAE

Column: NIHMS1554664-supplement-Sup_DataSet_6.xlsx-Go_Neuron_MDD-Unnamed_53
Genes (84): AACS, ABCB6, ABI2, ABL1, ACVR1C, ACVR2A, AMY1A, ARV1, ASTN2, ATP12A, BABAM2, CAPZB, CCDC62, CDC73, CDK4, CDK5, CLCN7, CSNK1D, DCTN3, DSG3, DYRK1A, EFNB3, ELOVL3, FADD, FASTKD5, FSCN3, GABRG2, GATA3, GLI2, GRIN2B, HMGCR, HNF4A, HNRNPA2B1, HTRA1, ICAM2, IFT25, IRF1, KCNH7, KIF21B, KLC4, KMT2A, LHB, MAEL, MAGI2, MCOLN1, MICALL1, MICU1, MYRF, NAALAD2, NAT10, NEURL2, NR0B2, NUDT5, NUP205, PALLD, PDZK1, PHB1, PITPNM1, PKD2L1, PLA2G5, PPARA, PPARGC1A, PPP1R16A, PPP1R9B, PRDM12, PRKACA, PRODH, PTPRN2, RAB11A, RPS6KA5, RTN4, SBF1, SCG2, SHOX2, SIRT1, SLC26A1, SMCHD1, STAR, SYF2, THUMPD3, TTLL9, TYRP1, VANGL1, VWA2

Column: NIHMS1554664-supplement-Sup_DataSet_6.xlsx-Go_Neuron_MDD-Unnamed_54
Genes (84): ACSS2, AMY2B, AP1S1, ARHGEF7, B4GALT4, BRMS1L, CADPS2, CCNH, CENPN, CEP152, CGB3, CHD3, CHRNE, CIT, CNOT2, COL1A1, COX19, CTCF, CYP17A1, DDX39A, DHX58, DNMT1, DRD2, DSG1, DTD2, EED, EEF2KMT, EFHD2, ERBB4, FAP, FOXB1, GCAT, GCG, GLRA3, HAUS2, HSPA8, HTT, IL1B, JUP, KCNB1, KIF23, KLF4, KTN1, LATS1, MAP2, MICAL1, MOB4, MSH6, MTTP, NARS1, NDEL1, NEK2, NMU, NRP1, PACSIN2, PARL, PDGFD, PDLIM4, PFKFB2, PKD2L2, PLEKHA1, PLXNA1, PPARG, PPP4R2, PSKH1, PSMD4, RAB11FIP2, SEC13, SERPINA12, SETDB1, SGSM3, SLC24A3, SLC26A4, SMU1, SP1, SREBF1, SSX2IP, SUFU, THRA, TRAF5, TRIM44, TRPA1, WDR5, XBP1

Column: NIHMS1554664-supplement-Sup_DataSet_6.xlsx-Go_Neuron_MDD-Unnamed_55
Genes (80): ACTR1A, ACVR1C, AKAP9, AMY2A, APP, ARL2BP, ARSA, ATG13, ATP4B, BNIP3, C1QTNF3, CALM3, CARD10, CARD8, CARS2, CENPF, CES1, CLDN7, CNTNAP1, COL3A1, CUBN, DDX19B, DRD2, DRD3, DSC3, DYNC2LI1, EGR3, ELP2, FBXO7, FDX1, FLOT2, FOSB, FOSL2, FSHR, GABRB2, GHR, GSK3B, GSTZ1, HDAC3, HRH1, KIF17, LIAS, LMTK2, MAP2K6, MAP3K13, MCCC2, MYO1C, NCALD, NCS1, NR0B2, P2RX3, PEX5L, PGAP6, PHF19, PIK3C3, POLR2C, POLR2D, PPP2R5C, PRKAR1A, PRKCB, PSMA1, PSMB4, RANGAP1, RAP1A, RGS9, RP1, RXFP1, SIN3A, SLC1A3, SLC26A3, SOX4, SRSF6, STRN, TENM2, TGFBR2, UNC5B, URB2, WBP2, ZMYND8, ZNF304

Column: NIHMS1554664-supplement-Sup_DataSet_6.xlsx-Go_Neuron_MDD-Unnamed_56
Genes (83): ABCG2, ACTB, ACTR1A, ADCY3, APC, ASTN1, B9D1, BDNF, BRMS1, CACNG1, CDK5R1, CDK9, CHORDC1, CHST3, CNN1, CNOT12, CRYBA1, DCTN3, DKK1, DNMT3A, DSC1, EIF5, EPRS1, GLRA1, GRM1, GTPBP1, HPN, IGF2, IL1B, IQGAP3, KCNMB2, KCNN4, KIF14, KMT5C, LARS1, LIMD1, MAPK3, MCM3AP, MGAM, MKKS, MTHFD1, MTMR3, NEDD1, NFKB1, NKX6-1, NRDC, NRXN2, NSF, NUP153, OPRD1, OPRK1, PCNA, PGLS, PIBF1, POLG2, PPARG, PPP1R36, PPP1R9B, PSMC2, RARG, RBM42, RIOK1, RIOX2, RNF26, SLC2A1, SLC4A4, SOX14, SOX18, SRC, SREBF2, STX4, SUMF2, SYTL1, TAF1C, TGFBR2, TRPM7, TULP3, VAMP2, VIPR1, WASL, WDR35, XBP1, XRN1

Column: NIHMS1554664-supplement-Sup_DataSet_6.xlsx-Go_Neuron_MDD-Unnamed_57
Genes (82): ACTA1, ADD2, ALDOA, AMD1, ANO7, ARHGAP5, CALCA, CDK5R2, CHD7, CNN3, CNTNAP4, CNTRL, CSF3, CSNK1D, CYLD, DCLK3, DDA1, DNAH7, DOT1L, DPH6, DYDC2, DYSF, EGFR, ESRRA, FRS2, FXR1, GAB1, GABRA4, GABRP, GDF5, GOSR2, GRAP2, GRIA4, GRK4, GSS, HIP1R, HMGN3, HMOX1, ITCH, KCNN2, KIF11, LMBRD1, MBD2, MDK, MGAM2, MIEF2, MLH1, MSTN, MTRFR, NCBP1, NDUFA7, NDUFAF2, NPLOC4, NQO1, NR1D1, NSRP1, NUP85, NXF1, OXCT1, PCDH8, PFN1, PHACTR4, PLPP6, PMPCB, PPP1R3G, PRKAR1A, PTPA, RDX, RERG, SCN5A, SENP1, SETD6, SFRP1, SLC17A7, STK39, TBL1XR1, TRMO, TSLIG3A, UBXN1, UNC93B1, YWHAE, ZAP70

Column: NIHMS1554664-supplement-Sup_DataSet_6.xlsx-Go_Neuron_MDD-Unnamed_58
Genes (80): ACSL3, ACTB, ACVR1, ARIH2, BIRC2, BPTF, CASP2, CD34, CD40, CENPE, CEP131, CLDN5, CLOCK, CNR1, CPB2, DBNL, DDX6, DYNC2I2, EMP2, ESPNL, FOXP2, GLRB, GPER1, GRIA1, GRIN2D, GYPC, HELLS, HNF4A, HSF1, IDE, IRS1, KIF23, KLF3, LAMTOR3, MEN1, METTL16, MPP7, MYBPC3, NARS1, NARS2, NDNF, NMU, NOS1AP, NPVF, NUCLEOLIN, NUP35, OASL, OPRM1, PDGFB, PER1, PLAAT4, POLR2I, POLR2K, PPP1R3E, PRKCD, PSEN1, PTGES3, RAPGEF3, REST, RPS6KB1, RTF1, SALL1, SEC23A, SLC26A7, SLC8A2, SMARCA4, SNX10, STING1, SYMPK, THY1, TMEM38B, TNRC6B, TOP2B, UBE2M, USP24, USP8, VPS4B, WNK4, YWHAE, ZEB2

Column: NIHMS1554664-supplement-Sup_DataSet_6.xlsx-Go_Neuron_MDD-Unnamed_59
Genes (79): ABCC11, ADAM8, AHCY, AMBRA1, ARHGEF7, ARL3, ATXN7, BCL11A, C1QBP, CACNA1S, CACNG7, CAMKV, CARS2, CDK2, CDK5R1, CHPF, CLEC4A, CXADR, DCC, DLG1, EIF5A2, EPB41L2, GNAS, GPR68, GPX1, HIF1A, IFNLR1, IFT43, INS, ITGB6, JUND, KAT8, KCNA1, KCNE1, KCNK16, KCNU1, KIF21A, KIF5B, LARS1, MATN3, METTL21C, MEX3C, MYO1G, MYOD1, NFKB2, P2RX3, P2RX4, PCDH10, PCID2, PCMT1, PLK4, PPP1R3B, PRKCG, PRKD1, PSEN1, PWP1, RAPGEF2, RB1, RBX1, RTRAF, SERPINE1, SESN2, SIK2, SKIC8, SLA2, SLC22A8, SLC24A2, SOBP, STX1A, TACSTD2, TADA2B, TCIRG1, TENM2, TGFB1, THUMPD2, TIA1, TRPV4, UBE2D3, UHRF2

Column: NIHMS1554664-supplement-Sup_DataSet_6.xlsx-Go_Neuron_MDD-Unnamed_60
Genes (77): ABI1, ADARB1, AKT1, ANO1, ATAD2, AURKA, BAG3, BRD4, CA1, CCL17, CCNT1, CD40, CEP250, CEP55, CIB1, CLCN3, CLDN4, CLSTN3, CYLD, DNM1L, EIF2B1, EIF4G2, EPM2A, ERBIN, ETF1, FKBP1B, FOXC2, GHRHR, GLI3, HABP4, IFIT1, IQSEC3, ITGA4, JHY, KCNK6, KCNN1, KIF18A, KIF5A, LMTK2, LRRC41, MAP3K10, MDM2, MTRR, NCOA2, NHERF1, NOTUM, NPHP1, NR5A1, NRXN1, NUP214, OLIG3, PMS2, POLR1F, PPP1R14B, PSMC6, PSMD6, PTK6, PTPN23, RAB11FIP5, RAB21, RELA, SCNN1A, SENP2, SETDB2, SLC13A1, SLC22A9, SLC7A6, SMARCC1, SORCS3, SUMO1, TIAM2, TRPV4, TTBK1, UBE2T, UBR5, VAMP2, YARS2

Column: NIHMS1554664-supplement-Sup_DataSet_6.xlsx-Go_Neuron_MDD-Unnamed_61
Genes (73): ADAM15, ADAR, AEBP1, AMIGO2, ANO4, AXIN1, CBL, CDK5, CDKN1B, CHD2, DAGLA, DDB2, DDX54, ENY2, ERBB4, ESRRA, FASTKD2, GABRR2, GLUL, GPX1, H2AZ2, HAUS1, HAUS6, HCN2, HCN4, HPCA, HPN, HSPA2, IFT81, IRF4, KCNK2, LATS1, LEPR, LRP8, MAD2L1, MAPKAPK3, MIER1, MYO1C, NDUFAF5, NFATC2, NR0B2, NSFL1C, P2RX7, PARP1, PCBP2, PIH1D1, POLR2D, PRKN, PSEN1, RAF1, RDX, RNF123, RSPH4A, SAFB2, SEM1, SIRT6, SLC35B3, SLC7A5, SLC8A1, SPTLC2, SRF, ST8SIA1, TBL1XR1, TCIRG1, TFR2, TMC2, TRAF4, TRMT1L, UBXN2A, USP8, UTRN, WARS1, ZMPSTE24

Column: NIHMS1554664-supplement-Sup_DataSet_6.xlsx-Go_Neuron_MDD-Unnamed_62
Genes (77): ABI2, ABRAXAS2, AGBL5, ARL2, ASAP1, BAG2, BMP7, C5, CDH24, CENPE, CENPS, CEP78, CHD6, CHRNB4, CILK1, CLIC5, CNTF, CRYM, DDX19A, DNAH8, DNAI4, DYNLL1, EAF1, EZH2, GCK, GIPC1, H3-3A, HCK, HCN4, HIF1A, IFIH1, IL27, IRS2, ITGB1, KHDRBS3, KIT, LEP, MAK, MLLT10, MRM2, NCF1, NECTIN1, P2RX6, PAG1, PARP1, PMS2, PNPLA8, PPARG, PPP2R2D, PRKAB2, PTPN6, RAB10, RAB35, RAF1, RPL32, RTF1, SCN1B, SERP1, SFRP1, SLC26A2, SLC8B1, SNORC, SPRED2, ST3GAL3, STOX1, STT3A, TARS2, TGFB1, THBS4, THOC6, TIMELESS, TRPM3, TTLL4, TUBA4A, UBA3, UBE2L3, ZNF609

Column: NIHMS1554664-supplement-Sup_DataSet_6.xlsx-Go_Neuron_MDD-Unnamed_63
Genes (75): ABCG2, AGO2, AGTPBP1, AKAP9, AKR1B1, ANGPT4, ANKLE2, AOAH, APOL1, ARHGEF10, ATG7, BBS2, C1QTNF5, C2CD5, C6orf89, CCNB1, CDH11, CHI3L1, CILK1, CLDN17, CYP1A1, DDX27, EAF2, EARS2, EEA1, EPHA5, ERN2, FCN1, FGF1, GABRG2, GPATCH3, GPM6A, GRIK5, KCNJ2, KIF5A, LDHA, LHX2, MAP2K7, MPST, MTHFS, NUP210, PINK1, PLGRKT, PPARD, PPP3CB, PRDM5, PSMC1, PSMC3, PSTPIP1, PTPN2, PTPRD, RAB11FIP3, REST, SCLT1, SFPQ, SHANK2, SIRT4, SLC51B, SNUPN, SNX3, SOX1, SPRED1, SRF, TARDBP, TCF7L2, TMEM108, TNP2, TP73, TRMT10A, TRPV4, USP3, WNT7B, ZC3H12A, ZC3H13, ZNHIT1

Column: NIHMS1554664-supplement-Sup_DataSet_6.xlsx-Go_Neuron_MDD-Unnamed_64
Genes (75): ABCC10, ACAP2, ANO10, APP, ARFGEF2, ARRDC3, BAAT, BCKDK, BMPR2, C1QBP, CACNA1I, CCNH, CCR6, CDC73, CDH13, CHAC1, CHP1, CIC, CKAP4, CNTN2, CORIN, CPAP, CTTN, DDX5, EEF1AKMT3, EIF5A, EPRS1, ETFBKMT, EZH2, FARP1, FARS2, GHSR, GPLD1, GTF2H2, HAUS8, HNF1A, IFT54, IL1A, LRP8, MBD6, MUC5B, NCS1, NME5, NMU, NPR3, OPRM1, PARP1, PDE4D, PIM3, POLR2H, POSTN, PPP1R16B, PPP1R27, PPP2R3C, PREP, PRKCB, PTK2B, RBM14, RGPD8, RPH3A, SCCPDH, SHANK2, SLC4A11, SRD5A1, STAU1, SYDE1, TEKT3, THY1, TNRC18, TOP2B, TRIB3, TRIM72, TRIP12, UBXN1, VAC14

Column: NIHMS1554664-supplement-Sup_DataSet_6.xlsx-Go_Neuron_MDD-Unnamed_65
Genes (72): ANKRD27, ARL8A, ATG16L1, BIRC5, BSND, CAMK2G, CDKAL1, CDO1, CELSR2, CHRNA2, CLCN2, CNOT1, CPD, CPT1A, CXADR, DAPK3, DDX1, DNAH3, DNAH8, DNAJA3, DPYSL3, EGFR, EIF2B4, ENPP2, FAH, FGF12, FGF9, GABRG2, GHR, GRIK3, H4C16, HAUS1, HAUS4, IL6, ITPR2, KAT2A, KCNK10, KCNT1, MBD2, MKKS, MTRR, NARS2, NR1D1, NR1I2, NSD2, NXT1, OTUB1, PACRG, PDGFRB, PIKFYVE, POLR2K, PPARGC1B, PPP1R12B, PPP1R2, PRKG1, PTPN11, RAB11FIP5, RAB13, RNF125, SETD1B, SLC23A2, SRPK2, TAOK3, TERT, TNFAIP3, TNKS, TOMM7, TUBG1, UCN, USP40, UTRN, VAMP2

Column: NIHMS1554664-supplement-Sup_DataSet_6.xlsx-Go_Neuron_MDD-Unnamed_66
Genes (72): ABCC4, ACVR1C, ACVR2A, ADRB2, AGFG1, BAZ1A, BPHL, C1QTNF12, CDC45, CKB, DNAI3, DPYSL3, DRD2, DYNLRB1, ENAH, EPHA5, FLT1, FMNL2, FOLH1, FOXH1, FOXP1, GABRB1, GRIK3, HAX1, HDAC5, HNRNPA1, HTR2A, KAT7, KCNIP3, LTBP4, MAP2K1, MAP3K7, MEIS2, METTL21C, MRTFB, MYO1C, NCAN, NECTIN4, NME8, NPHP3, NR2F2, PCNT, PIK3R2, PIWIL1, PKD2L1, PKP4, POLR2G, PPARGC1A, PRMT1, PRPH2, PRR12, PSMB7, PSMD9, PSPC1, PYCR3, RNF40, RPP30, SLC8B1, SMARCA2, SPARC, SRRM1, SSRP1, STAR, STEAP3, STIMATE-MUSTN1, TACR1, TP73, TRPC4AP, TTLL7, UBE3A, VPS4A, VTN

Column: NIHMS1554664-supplement-Sup_DataSet_6.xlsx-Go_Neuron_MDD-Unnamed_67
Genes (71): AAAS, ABCF3, ACTA1, ADAMTS2, AKAP6, AMHR2, ANO3, BCL2, CCK, CCNB1, CDH18, CEACAM1, CFAP61, CHRNA4, CPE, CPEB4, CRH, CSK, CSNK1A1, CXADR, DHX9, DNAH1, GATA4, GPER1, IFNG, KAT2B, KCNH4, KIF26B, KLC1, KPNA2, MAPK3, MED30, MUSTN1, NAA40, NUP42, P2RX1, PFKFB2, PLA2G12B, PLCH1, POU4F1, PPP1R26, PRKCG, RAB11FIP3, RAB1A, RAMP3, RBL1, RGCC, RTCA, SARS2, SFTPA1, SIPA1L3, SKIC8, SLC13A4, SLC35D2, SNCA, SOCS1, STAM2, STAT3, SUMO1, SUPT6H, SYMPK, TANC1, TBCK, TMEM67, TMPRSS5, TOP1, TRMT5, TRPT1, UBL5, USP38, XRCC3

Column: NIHMS1554664-supplement-Sup_DataSet_6.xlsx-Go_Neuron_MDD-Unnamed_68
Genes (71): ACADM, ADAP1, AGO3, APOBEC1, ARL6, ASNSD1, AXIN1, AZU1, BLOC1S6, CDC42BPA, CDK4, CDK5, CEP57, CHRNE, CIP2A, CKM, CNTFR, CPZ, CTSH, CUL4A, DCAF13, DRD3, DYNC2I1, ESD, FADD, FFAR3, FOXO1, GABRB2, GCG, GGT7, GRIN3B, HIP1, HNRNPU, INCENP, IRF1, KCNIP3, KIF15, KMT2B, KTN1, LIPE, MAP2K1, MEF2C, MRTFA, NALCN, NPIPA1, PPARD, PRDM7, PRKAR2A, PROM2, PXN, QTRT2, RAPGEF4, SDK1, SHTN1, SLC30A3, SLC37A4, SLC4A2, SLC9A1, SMAD4, SMPD2, SORBS1, SOX4, SREBF2, SRSF1, SSX2IP, SUDS3, TAOK3, TEK, TMPRSS11E, TRA2B, USP19

Column: NIHMS1554664-supplement-Sup_DataSet_6.xlsx-Go_Neuron_MDD-Unnamed_69
Genes (69): ACSS2, ACVR1B, ACVR1C, ADORA2A, AGT, AICDA, APOBEC3F, ASIC2, BIRC2, BPIFB1, CAT, CDK9, CLCN7, CTNND2, DCC, DMRTC2, DNM2, EFHC1, EIF4E, ELOC, ESAM, FMN2, GAPVD1, GLP1R, GLS, GNAI2, GPR21, HNRNPU, IL1B, KCNC4, KDM4B, KHK, KIF17, KIF6, LEPROT, MAEA, MBTPS1, MCOLN1, MMP2, MX2, NR6A1, OAZ1, OXSR1, PLK1, PRKAR2A, PRKCB, PTRH2, RAPSN, RHOT1, RINT1, RNF8, RPA2, RPP38, SFRP1, SIN3A, SMARCA4, SMARCD3, SNAP23, SNX16, SNX17, STYX, TADA2B, TANC1, TIAM2, TSC2, UTRN, VDAC2, WDR33, YARS2

Column: NIHMS1554664-supplement-Sup_DataSet_6.xlsx-Go_Neuron_MDD-Unnamed_70
Genes (69): AGFG2, AKAP6, AKR1C2, ALPK3, ASF1A, ATP6V1A, CACNG1, CCAR2, CCNT2, CD81, CDK4, CPXM1, DGKZ, DYNC2I1, EIF2B2, ENC1, EXOC1, FIS1, FN3KRP, FOXA2, GABRB3, GML, GNAT1, GPLD1, GRB14, GRM1, GRM5, HIP1R, HOXD10, HSP90AA1, IFT74, IL11, IL4I1, INO80, ITGA4, KCNQ4, KIF27, KIRREL3, LYPLAL1, METTL16, MITD1, NCBP1, NLGN1, NR1D1, NRN1, PHACTR4, PIEZO1, PIK3CA, PLPPR5, POLR2L, PPP3CA, PPT1, PRDM16, PRKD2, PTPN1, RCE1, RELN, SCEL, SLC26A2, STRN, STUB1, TF, TNKS, TRIM68, TSEN2, TUBA1A, WARS1, XPOT, ZNF451

Column: NIHMS1554664-supplement-Sup_DataSet_6.xlsx-Go_Neuron_MDD-Unnamed_71
Genes (70): ACLY, AJUBA, ASXL1, BCAT2, BMP2, C2CD3, CDK5R1, CHMP3, CHMP4C, CHRNB4, CXADR, DNAH1, EIF2B5, EPHA4, EZH2, F11, FFAR1, FLT3, GABRA4, GATA4, GRHL2, HMGCR, IGFBP4, IRF3, ITGB1, ITGB8, JAK2, KIF1A, KPNA7, LARP1, LRP11, MAP2K5, MEFV, METAP2, MPZL2, MTF2, NDEL1, NLGN2, NSUN5, NUCB1, NUP54, PLXNB2, POLR2A, POU4F1, PPME1, PPP1R9A, PRDM13, PTPRC, RAB3B, RANBP1, RNASEH2B, RPGRIP1, RTN4, SCAP, SIAH3, SLC27A2, SLTM, SPTBN2, SRC, SYNE1, TARS2, TBP, TOMM20, TRMT44, TRPA1, TRPM7, TTYH1, VPS4A, WDR35, ZNF326

Column: NIHMS1554664-supplement-Sup_DataSet_6.xlsx-Go_Neuron_MDD-Unnamed_72
Genes (69): ABCB6, ABHD1, ABRAXAS2, ADRB2, ATP2B2, BARD1, BCAN, BEST1, BRD8, CASQ2, CCNH, CDH22, CDK15, CISH, CLCN3, CNOT6, CNTNAP2, DNAJB1, ENPP1, EPHA5, ERCC3, EZR, FBXO32, FEM1A, FER, FGB, GCDH, H3C13, HASPIN, HSPH1, HUS1, IGF2BP1, IL12RB2, KLHL22, KPNA4, LRP8, LSM4, MAP1A, MAP1S, MRTFA, NCALD, NEK4, NR1D1, NUP58, PPID, PRDM12, PTN, PTPRB, RFX4, RNF40, SAE1, SETDB1, SNX4, STAT1, STX1B, TASP1, TBC1D13, TCTN2, TDRD3, TICAM1, TLR4, TMEM38B, TNR, TWIST1, TYK2, UBE2B, UBXN2B, VCPIP1, WDR4

Column: NIHMS1554664-supplement-Sup_DataSet_6.xlsx-Go_Neuron_MDD-Unnamed_73
Genes (67): ABCB10, ABHD10, ACTC1, BAG2, BCDIN3D, BHMT2, CACNA1D, CDKL2, CNTRL, DHX38, DRD5, DROSHA, EFHC1, EIF2B4, EPHA4, EPHB2, GLRB, GSK3B, HABP4, HIBADH, HOXA5, ITGB1, IWS1, JAK3, KCNA5, KCNK16, KCNN4, KIF3A, KIFC2, LAMB2, LDLR, MACROH2A1, MMP7, MTCL1, MYO1C, ODF2, OLFM3, OTUB2, PARK7, PARS2, PLEKHH2, POM121, POMC, PPP2R2A, PRKAA2, RARG, REST, RIC1, RIN1, RIPK2, SCRT2, SEC14L1, SELENON, SHMT1, SLC12A5, SLC22A11, SLC39A5, SMYD2, SNAP29, STAMBP, STAR, TACR1, TARS2, TBK1, TRIM28, WDTC1, YWHAG

Column: NIHMS1554664-supplement-Sup_DataSet_6.xlsx-Go_Neuron_MDD-Unnamed_74
Genes (68): ADCY1, AIMP2, AP3B1, BBOF1, BCL6, BNIP3L, CAMKMT, CASP1, CCDC88A, CDK1, CDK5RAP2, CDKN1A, CHEK2, CLIC4, CTBP2, CYLD, DMWD, DNAAF4, EIF4A3, ELFN1, ENAH, GCG, GSTT2B, IFT27, IL15, KCNK6, KIF11, KIF5C, KIT, LBP, LRP4, MACROH2A1, MAP3K12, MYO9B, NCOA1, NCOR2, NLGN1, OPA1, OPRD1, OSM, P2RX3, PARK7, PCDH15, PERP, PIK3R2, PIK3R4, PLA1A, POLR2H, PSMA5, PTPA, PUS10, RGP1, SLC17A7, SLC17A8, SLC20A2, SLC27A3, SOX9, SPTBN2, SRRM4, SYNE1, TCF7L2, TMEM59, TRAF3, TRPM4, TSPAN12, UBE2Q1, USP48, ZNF304

Column: NIHMS1554664-supplement-Sup_DataSet_6.xlsx-Go_Neuron_MDD-Unnamed_75
Genes (66): ANO1, C7, CASP5, CCL24, CCS, CDH8, CLIC4, CLRN1, CPA1, DAGLA, DCAF6, DCTN3, FADS1, FGD5, FKBP1B, GABARAP, GJB2, GRB14, GRIN2D, GSTM1, GSTP1, HCN2, HCST, INS, IPO4, IQCB1, ITGB4, KAT2B, KCNE2, KIF21A, LEPR, LIN28A, MAP2K1, MBD2, MBD5, MBNL2, MED16, METTL21A, MISP, MMP24, MYH8, NCEH1, NLGN2, NRXN1, OPRD1, ORC1, PARP1, PDC, PDCD6IP, PDCL2, PHF2, PIK3CG, PLOD3, POLR2D, POLR3H, PRKD1, RAPGEF1, RNF168, SGTA, TACR1, TMEM109, TMEM9, TRAF3, TRIM9, TSLIG3A, TSSK4

Column: NIHMS1554664-supplement-Sup_DataSet_6.xlsx-Go_Neuron_MDD-Unnamed_76
Genes (64): AKT2, ASIC1, ASPA, AURKB, BECN1, C9, CACNG7, CALR, CD226, CDK10, CDK5, CELF6, CEP83, CEP89, CHRNB4, CMA1, DDIT4, DNMBP, DNMT3B, DRD5, DTL, ECE1, FIP1L1, FXR1, GSTM5, H4C16, HAUS2, HIF1A, HSPB1, KANSL3, KCNC4, KCNIP2, KIF5B, KPNA5, LIPT1, MAPRE3, MYO18B, NIN, NQO1, NR0B2, P2RX4, PASK, PELI2, PIF1, PLA2G7, PTPRA, PTPRN2, RANBP1, RFTN1, RPL15, RPP14, SELENON, SETD7, SHH, SLC26A5, SLC5A1, SSX2IP, STAT1, STRA6, THRA, THUMPD3, TRIM21, WASF2, WDR91

Column: NIHMS1554664-supplement-Sup_DataSet_6.xlsx-Go_Neuron_MDD-Unnamed_77
Genes (65): ACTR1A, ADGRB3, ARHGDIA, ATP6V1D, BLMH, CAPN3, CAV2, CDH12, CEP135, CKAP5, CPNE3, DHX30, DHX38, DNAH12, EIF4E, ESR1, FAM135B, GCG, GRIA2, GSTM3, HNF4A, HSPA2, IGFBP5, INPPL1, KCNN1, KDR, KIF17, KLRD1, KMT2A, LEO1, LRRC8E, MAPK1, METTL2B, MIER1, MORC1, MYO1C, MYO1G, NOP53, NRIP1, NSD3, P2RY6, PDIA6, PDPK1, PER2, PIWIL4, PPP1R9A, PROK2, PTBP2, PTGDR, PURA, RAF1, RAP1A, SEPTIN1, SEPTIN7, SERPINE1, SF3B4, SLC5A4, SLC6A1, SPCS1, SPRED2, STX12, SYT12, TBC1D12, TRPV4, UBA3

Column: NIHMS1554664-supplement-Sup_DataSet_6.xlsx-Go_Neuron_MDD-Unnamed_78
Genes (63): APBB1, ARHGAP1, BCL10, CACNA1I, CDC37, CDK12, CHST5, CLSTN2, COLEC12, CREB1, CSNK1D, CYP7B1, DCTN2, DMWD, DNAH8, EEF1AKMT1, EIF4G1, EPHA7, FARS2, FOXL2, GDPD1, H3C14, HAND2, HNRNPC, HPN, IGF2BP1, IQCE, KCNA1, KCNJ5, KDM5B, KIAA0586, KIF23, LRP4, LRRC8C, MEOX2, NEDD1, NFE2L2, NOX4, NPAS4, OR2A4, OSBPL9, PCSK4, PKD2, PLD2, POLE4, PTGES3L-AARSD1, PWP1, RANBP17, RGS9, RIMS4, SH3BP1, SLC8A2, SNAP25, SNRNP200, STK39, TLL2, TRIM5, TRMT10B, UBA3, UGT3A2, UPF2, VGF, WTAP

Column: NIHMS1554664-supplement-Sup_DataSet_6.xlsx-Go_Neuron_MDD-Unnamed_79
Genes (65): AADAT, ACTA1, ACTC1, AHSG, ANKRD17, ATPSCKMT, AURKA, AURKB, BBS2, BMAL1, C5, CADM3, CCL7, CD36, CHST12, CKAP5, CPSF7, CREB1, DNAJC5, DOCK10, EIF2AK4, EPHA4, FGF21, GPER1, GRSF1, HHEX, HSPD1, HTRA2, HUNK, IFT172, IPO7, IST1, KCNB1, KCNH5, KCNK10, KDM3A, LGSN, LRRC8D, MTOR, MYO1A, PAFAH2, PDXDC1, PIK3C2B, POLR2G, PRKCE, PSMB5, PTK2B, RAB14, RARG, RIN1, SCN1B, SCNN1A, SETDB2, SF3B1, SLC2A1, SMURF1, SNX8, SUPT16H, TNN, TOB2, TPSD1, TRIM71, TRIOBP, TRMT61A, WDR35
